Paper: PMC10539558
Gene lists read by software from the paper's tables and supplementary files (Rummagene). Names were converted to human gene symbols, whatever the organism studied; row order is not kept.

Column: jcav14p2848.nxml--Unnamed_1
Caption: Table **3**  The relationship between immune cell markers and the expression of IAP family membersCD8ACD8BGZMACD19CD79AMS4A1CD3DCD3ECD2CCL2CD68IL10IRF5PTGS2NOS2MS4A4ACD163VSIG4ITGAMCCR7SIGLEC5HLA-DQB1HLA-DPB1HLA-DRAHLA-DPA1ITGAXCD1CNRP1KIR2DL1KIR2DL3KIR2DL4KIR3DL1KIR3DL2KIR3DL3KIR2DS4TBX21STAT1STAT4IFNGSTAT6GATA3STAT5AIL13BCL6IL21STAT3IL17AFOXP3STAT5BCCR8TGFB1PDCD1CTLA4HAVCR2LAG3CD86C3AR1CSF1R
Genes (58): IL10, STAT1, CD8B, IFNG, GZMA, IL17A, MS4A1, HAVCR2, KIR3DL1, NOS2, CD2, ITGAM, STAT6, PTGS2, CCR8, STAT5A, LAG3, GATA3, CD86, KIR2DL4, CD19, NRP1, CD163, HLA-DPA1, CD3D, VSIG4, CD68, FOXP3, BCL6, IRF5, C3AR1, HLA-DRA, KIR2DS4, KIR2DL3, CCR7, SIGLEC5, CD3E, KIR3DL3, CTLA4, STAT5B, TGFB1, STAT4, MS4A4A, HLA-DPB1, HLA-DQB1, CD8A, PDCD1, KIR2DL1, CSF1R, IL21, CCL2, ITGAX, CD79A, STAT3, CD1C, TBX21, KIR3DL2, IL13

Column: jcav14p2848s1.xlsx-Sheet1-Supplementary_Table_1_The_co-expression_genes_of_the_IAP_family_members
Caption: Supplementary table  Click here for additional data file
Genes (118): THRSP, ACE2, FCAMR, HEPN1, SLCO1B1, SLCO1B3, FXYD3, SPP2, OTC, CA9, ZIC5, HSD11B1, GLYAT, SRD5A2, TTPA, GCGR, CRHBP, DQX1, SLC25A47, CYP4F2, UGT2B15, RHBG, CPS1, PCDHA1, CYP11A1, MASP2, LECT2, SLC1A2, LGR5, GAGE4, UGT1A3, SCGN, HSD17B6, ADH1B, UBE2QL1, ASPDH, CST1, CYP3A4, ESR1, RTP3, ETNPPL, TTC36, HPD, KDM5D, IGF2BP1, IGF2BP3, SLC6A2, CYP7A1, CRYAA, ACSS3, NR1I2, UGT1A4, CYP39A1, CLDN2, ZIC2, GYS2, LIN28B, SLC22A1, CYP2C9, FETUB, AGR2, NTS, CTNND2, SLC10A1, MOGAT2, HSD17B13, HTR2B, SSX4, PGC, S100P, SLC22A12, EXPH5, ALDH1L1, SLC27A2, ABCA8, SULT2A1, ACSL6, CYP4A22, SLC30A2, CYP2A6, PHYHD1, CYP8B1, AFM, SCUBE1, GAGE12D, CYP1A2, C7, SAA2, ADH1C, SLC22A11, EEF1A2, CYP1A1, CHI3L1, SLC12A1, MYRIP, GAGE2D, SLC13A3, ADH4, NOTUM, TAT, BIRC5, ACADL, SAA1, CYP4A11, HRG, AQP9, CYP2E1, HGFAC, CFHR4, GSTA1, INS-IGF2, HEPACAM, ELFN1, NAT2, PEG10, CCL16, MPPED1, MME
